Source: Rummagene, which extracts columns of genes from supplementary tables. Genes are given as human symbols even where the study used another organism, and not in the table's order.

Genes (10): RPS17, RPS3A, RPL28, RPL7, RPS9, RPL27A, GFM2, RPL14, MRPL16, RPL12
Column: mmr-19-03-2065.nxml--ID_NAME
Caption: IDs and array types. In all, none of the genes exhibited significant prognostic values (**Table I**)  Prognostic values of hub genes from PrognoScanGFM2MRPL16RPL12RPL14RPL27ARPL28RPL7RPS17RPS3ARPS9

Paper: PMC6390070
